Paper: PMC13220423
Gene lists read by software from the paper's tables and supplementary files (Rummagene). Names were converted to human gene symbols, whatever the organism studied; row order is not kept.

Column: 12885_2026_16006_MOESM2_ESM.xlsx-Table_S5-gene
Genes (1357): ATP8A2, ZNF609, RUFY3, ITCH, SLC24A2, MARCKS, PPFIA2, PDE7A, UBR3, TMEM131L, ELAVL2, PKD2, ZIC2, LRCH1, PTPRD, NELL2, BRSK2, AKAP6, GPHN, SGSM1, MYT1L, ME3, FRMD4A, MAPKAP1, RASGEF1B, FMN2, RGS7, PPP6R3, COG5, ZMYM2, CUX1, CELF2, MAML3, ZNF385D, SYN2, SRSF11, CDON, TBC1D32, TRRAP, KIF1B, SH3GL3, ZNF462, SHPRH, GPR158, TRIM24, ZIC4, PI4KA, GAB2, SLC44A5, UBE2R2, FBXL20, R3HDM1, DICER1, QKI, LMX1A, VWC2, SPOCK3, SCN8A, ARFGEF1, SLC25A12, SPAG9, JARID2, DACH2, TBCK, NNAT, PRRC2B, SPOCK1, RAD21, TOX3, CCSER2, UBE2H, ASTN1, APBA2, NTRK3, PLCB1, BACH1, CACNA1E, DPY19L1, ABI2, TCF12, KDM5B, EOMES, C1orf21, EYA2, UNC13C, RCN1, AMPH, SEMA6A, ZMYND11, SSBP3, GNAQ, ENAH, NLGN4X, SPEN, MBD5, AKAP13, CA8, UST, CCDC57, KANTR, SMYD3, CBLB, FRYL, PDE4DIP, GPR137C, ENOX1, CNKSR2, CSTPP1, ARHGAP35, SHISA9, NMNAT2, NUP160, AGO3, PLCG1, KCNQ3, ZNF644, ZMAT4, MICU2, DYNC2H1, DYNC1H1, AFAP1, EDIL3, HNRNPH1, HP1BP3, MYO9A, CDK6, ADAM22, WDR70, CHCHD3, CELF5, SAMD3, PTK7, KAT6B, USP49, TUBA1A, DPYD, TIAM1, PHC3, PHF20L1, RPH3A, HDAC8, XRN1, APC2, AIG1, KLHDC8A, TMCC1, ZNF280D, LTBP1, ANKRD11, DACH1, DPYSL3, DOCK7, BCAS3, CLASP1, MAP4K5, XKR6, TTC3, ZMYND8, DSCAM, TJP1, USP15, GPC6, DTNA, UBE2E3, TMTC2, ADGRL3, LRBA, MYEF2, CNTN5, ADGRV1, CCNY, BICD1, KIAA0232, EXOC6B, ACACA, UBR5, NCAM2, ARID4A, TNRC6B, CRTC3, DLG1, NPEPPS, SMARCC1, UBA6, SH3GL2, NCAM1, FARP1, MDGA1, MEIS1, ASPM, FBXL17, MCTP1, ATAD2B, OLFM3, STXBP5L, CASK, HNRNPA2B1, MAST1, C2CD5, EPN2, RBFOX2, GRIK2, RAP1GAP2, PAX3, ERC1, STAG1, SV2B, ATP8A1, AFF2, MVB12B, TRPC3, DNER, PCMTD1, APPL2, RAI14, STXBP1, YLPM1, TPBG, DMXL1, DEK, MDGA2, MARK3, ZNF711, DPYSL5, NAP1L1, SOS2, ZNF536, CNTN1, ZMIZ1, EHBP1, RFX2, DIP2B, BTBD9, KAZN, SPIN1, MARF1, SLC35F4, DDX10, PPP2R2B, DPYSL2, TTC17, ZNF532, CBFA2T2, RNF24, VEZT, SVIL, OSBPL8, NCOA6, FBRSL1, GNAO1, PBX1, NLK, NWD2, NRG1, LCORL, KAT6A, SERINC5, DNM1, PKM, ZNF91, ARID1B, GNG4, CACNB4, PKP4, KMT5B, TRIP12, COA1, MAP4, SEMA5B, CCND2, NRG3, USP33, PAK3, ACAP2, RAB6A, FAM120B, DDX31, WAC, CLSTN1, ORC4, XKR7, MN1, KCNH7, CACNA1A, SESTD1, RBM33, AGPAT4, XRCC5, ARHGEF7, FREM1, CPEB3, PDE9A, CNTNAP2, CDK13, MACF1, AGBL4, RC3H1, AHCYL2, RSPO3, FRMD5, GRIA4, SPTAN1, TENM3, TENM1, ST6GALNAC3, RBM39, ZNRF3, YWHAZ, IGF2BP3, RABGAP1L, ZFHX4, SRPK2, ILF3, VPS41, N4BP2L2, NRCAM, SENP6, BACE1, MYH10, PLCH1, HSP90AA1, SCMH1, CHD7, PAFAH1B1, SIPA1L3, KTN1, CDHR1, BMERB1, HMBOX1, CMIP, AUTS2, TANC2, DHX36, TMEM132B, ATP2C1, DPY19L3, MSRA, DAPK1, GLRA1, ADARB2, HDAC9, NFIA, PHF20, FSTL4, NSMCE2, DTD1, SMG1, GREB1L, DOK6, KCNT2, ABLIM1, CDH2, KCNH1, TRPC4AP, STAM, MEF2A, ZNF618, GALNT18, PARD3B, KIF21B, KIF1A, NSD2, RFX7, TAOK1, FRY, KIAA1958, L1CAM, USP3, ST18, ENTREP2, UNC5D, HIP1, SDK2, ITFG1, NFASC, DZIP3, ANTXR1, PDE1C, ATP2B4, EPHB1, SCAI, PAG1, AKAP8L, SOX4, CHST11, KALRN, PTPRA, WDR27, PDE4D, RFX3, PCDH7, PHKB, TENM2, NOVA1, TMEM135, EP400, GATAD2B, ADARB1, TTLL5, VPS13C, SPIRE1, KIRREL3, SLIT3, RIMS2, SMC3, MATR3, EXOC4, GNAI1, CDC42BPA, ARHGEF9, CNPY1, CHST8, NXN, PAK5, RTN1, NAV3, NASP, CSNK1E, KCNC2, ARID4B, LRFN5, MTF2, TMEM108, SUN1, ATM, CNTNAP4, LRP1, PLEKHA6, SLMAP, DIS3L2, CCNI, UVRAG, PMEPA1, TUSC3, MBTPS1, YTHDC2, KLF7, DIPK2A, ST6GAL2, AP3B2, CPNE4, DCDC1, NOS1AP, CLEC16A, CHD9, TET1, RALGPS1, DGKB, NSG2, ZNF83, COL25A1, NAALADL2, RBM26, MBNL1, ADCY1, SCAF11, CAPRIN1, PTPN12, ZNF608, DSCAML1, PRRC2C, JMJD1C, GDAP1, MGA, TNIK, SEZ6L, RBM6, OSBP2, PPP2R2C, TRAPPC11, DST, GRM7, CBX5, SREBF2, NUMA1, FBLN1, NKAIN3, ROCK1, ABTB2, REV3L, CBR4, SHROOM3, SLAIN1, SMC5, POGZ, MYO5A, TUT4, NCOA2, PSPC1, RALGAPA2, PTPRO, CHN2, FMNL2, ATF7IP, MTMR3, DOCK4, TEAD1, ATP9A, NKD1, DOK5, GALNT13, NAV2, EIF4G2, BRINP1, TMEM163, GLI2, EPC2, UGGT2, SON, ZIC1, STRN3, CRYBG3, RBFOX1, EVL, PHACTR3, ANKRD36B, SH3PXD2A, SNX29, NPAS3, KIF5C, MAP2K4, BIRC6, PHIP, SLC16A7, PEG10, ASAP1, EBF3, SMURF2, SNCAIP, TRIM2, WWOX, TBC1D9, ARNT2, FAM168A, ZEB1, TLE1, PGAP1, IGFBPL1, EPB41, CLASP2, KCNJ3, TUBB, CHD2, USP48, FUT9, VPS13B, ZSWIM6, ASTN2, CTNNB1, SYT1, TNKS, CAMTA1, RASA1, SENP7, LUC7L3, FSTL5, WNK2, CEP57, GRM8, GALNT1, RFX4, PPHLN1, PTPRS, ARHGAP44, TRMT9B, TBC1D19, SSH2, ZFYVE9, ARID1A, DCX, GTF2IRD1, AGAP1, EPB41L5, SORCS2, AFF3, TSC22D1, MIB1, HNRNPR, DLG2, ZNF407, FNBP1L, ARMH3, BMPR1B, PLD5, CYTH1, GRIP1, HTT, ST6GAL1, PKNOX2, FGF13, DPP10, PLCB4, SEMA6D, ADNP, TMEM132D, HERC4, ATP2B1, ELF2, GULP1, MPRIP, ASIC1, DMD, HUWE1, MICAL3, RAPGEF1, CAMSAP2, ANKRD10, DENND4C, KLHL29, LUC7L, SLC35F3, GSG1L, WNK1, MAGI3, THSD7A, NUMB, CCNG2, NYAP2, NSD3, PSD3, ANO10, SRCIN1, EPC1, ANK3, QSER1, SFPQ, MTMR7, FAM193A, KANSL1L, MED13L, FRMD4B, DLGAP1, KCNK1, MEGF11, PTBP2, MPDZ, OPCML, STARD13, PHF14, DPP6, KLHL24, ANKRD28, PGM5, ARMH4, TIAM2, SCLT1, CDK5RAP2, FCHSD2, ROBO1, ZNF423, GABRB3, MGAT4C, ZBTB35, FOCAD, ARHGAP21, PHF21A, FAM171A1, CNOT4, BRAF, GLG1, APP, DHRSX, RTN3, SRGAP3, MTUS2, PIBF1, MAP6, PICALM, CD46, DAB1, BMPR2, SRGAP2, DIP2C, MEX3A, NBAS, TMSB4X, RIPOR2, FNBP1, BBS9, TPST1, TRIM44, TSPAN9, PPP1R12A, SLIT2, KIAA1328, ZNRF1, SHANK2, LINGO2, PTBP3, CKAP5, SYNE2, AKAP12, CDK19, CRADD, SESN3, COP1, GPM6B, CXXC5, AHDC1, ESYT2, EHMT1, SRGAP1, LHFPL3, CHL1, CPE, DMXL2, MON2, IMMP1L, PAN3, IGSF21, MAPT, MAGI1, H2AZ2, UNC5B, PCM1, ALK, DRAXIN, RAB3C, CLVS1, KCND3, CALD1, XKR4, CDH18, XRN2, CSMD1, SFSWAP, SLC8A1, NCKAP1, AVL9, H3-3B, ANO2, PHTF2, GSK3B, NEBL, SPG11, DAAM1, HACE1, IQCJ-SCHIP1, YWHAE, TFDP2, PRICKLE2, XPO7, KCND2, CEP350, TRAK1, EPHA7, ELAVL4, HDAC4, SOS1, NRXN2, ANKRD36C, HIPK2, LDLRAD3, DENND2A, TMEM178A, GIGYF2, GRIA2, SEMA3A, GNAS, CNTN4, CTNND2, R3HDM2, AOPEP, SCARB2, PITPNC1, ADCY9, RIC8B, BAZ1B, MSI2, PACS1, SRRM4, NKAIN2, DIAPH3, LMNA, NEUROD1, KIAA1549L, LDLRAD4, TOP2B, FAM13B, PBRM1, ABTB3, MICU1, WDPCP, GSE1, SHANK1, HOOK3, CLIP2, GOLGA8A, TBCD, ZFPM2, CSMD3, AKAP9, SCAF8, IGF2BP2, CYRIB, PTPN4, ZNF704, ASIC2, CCSER1, EIF4G3, MLLT3, RASAL2, SLC35F1, TNPO1, STAU2, EXT1, UPP2, DISP3, TTC21B, CSRNP3, EPS8, YPEL1, PIK3CA, MYT1, UBE3A, PCSK5, ROBO2, PLXDC2, RTN4, MAP4K4, STOX2, UBE4B, CACNA1C, PUM1, OXR1, KIDINS220, PHACTR4, EBF1, FRAS1, ZNF638, LRP1B, FBN2, CNOT2, GAP43, ZFR, SSBP2, SUMF1, ARHGEF12, CSPP1, BCL11A, MED12L, KIF26B, NKTR, RELN, ARID5B, DOP1A, ANKS1A, EP300, RIMS1, ARPP21, PPP2R5E, PLCL1, TBC1D16, FUT8, JAKMIP2, CARMIL1, DMTF1, MICU3, RAPH1, TTC7B, STMN2, AFF4, HNRNPU, LSAMP, ZBTB18, SLC4A7, ANKRD36, CUL3, ACTB, NOL4L, PDS5B, BMPR1A, EZH2, RAD51B, TRIO, JAM3, PRKG1, ATP9B, CORO2B, TRPM7, BAIAP2, RFC3, PTPRK, HECW1, MAPK8, U2SURP, HIBCH, MTCL3, UNC5C, CELF1, ELP4, HIVEP3, CADM3, HS6ST3, SNX25, SPTBN1, GALNTL6, CUL1, CLYBL, SPIDR, ZNF277, CHD4, SMAD5, CTIF, ZZEF1, KCNIP4, ROR1, SLCO5A1, RGS12, SDK1, EPHB2, ATRX, ZFP90, ZMYM4, NFIX, LAMB1, NSD1, PUM2, TTLL7, ELMO1, PTPRN2, PPP1R14C, RBBP4, DTNB, AFDN, TP53BP1, GDI1, ANKRD12, CDH11, TMEFF2, GPM6A, OTUD7A, NALF1, NLGN1, SORBS2, MKLN1, ERBB4, GPR176, KDM5A, GRM1, PRKCB, NBPF1, SOX5, CHRM3, SLC24A3, MARK1, TLE3, PCBP3, TAFA2, PTPRZ1, KHDRBS2, CEP164, ZC3H11A, YEATS2, VCAN, HNRNPC, EGFR, SLC38A1, UBE2K, OSBPL9, MACROH2A2, CADM1, LENG8, ARK2C, GPATCH8, NIPBL, LPP, PNISR, FNBP4, KMT2E, CADPS, LRP6, ELAVL3, XPO1, KIF5A, AKT3, ITSN1, ZEB2, PIAS1, FBXL7, RAB3GAP2, FUBP1, CUX2, SUPT20H, HERC1, TRPM3, RBFOX3, ARL15, CLSTN2, CACNA2D1, HUNK, ARHGEF11, TBC1D22A, ALMS1, ACBD6, NEO1, DBN1, OLFM2, USP22, ST8SIA2, VTI1A, KCNMA1, CDK14, PTEN, CADPS2, TMEM178B, PAK1, CALM1, TMEM132C, UBE2E2, PDGFC, CAMK1D, PDE1A, LIN7A, LRRN3, FOXN3, GPCPD1, CAMK2D, NEGR1, UBR4, DCLK1, CMSS1, LRRC4C, CCAR1, RALYL, AUH, NREP, DCC, NHSL1, SPPL3, PPP3CA, UBXN4, KIF3C, BRWD3, MAP3K9, USP24, CENPP, TOP1, BOD1L1, IGSF11, VPS13D, MBTD1, LRCH3, MAP4K3, MID1, HCN1, SYT14, ARIH1, KANSL1, ALS2, PDE10A, CELSR3, STRBP, SRGAP2B, PHF21B, MTSS1, TSPAN5, WSB1, GRIN2B, SNAP91, MACROD2, PATJ, PHTF1, TGFBR1, XPR1, NAV1, DGKI, IGDCC3, RUFY2, GOLM2, USP47, KSR1, SETBP1, SMARCA4, LRRTM4, SMOC1, PDE3B, CDK17, SORBS1, RIN2, STUM, AGTPBP1, LRP8, PELI2, CACNG2, CDKAL1, TCERG1, RGS6, KDM4B, RGS17, DNM3, PPM1E, CELF4, MAST2, TCF3, ANK2, NBEA, PTPRM, HECTD4, CEP290, ASXL3, IPO9, CHD6, NRIP1, RBM25, MAP1B, EFNA5, PCNX1, COL23A1, GRIK1, APBA1, PIK3C3, UNC5A, ATXN10, ARHGAP5, SUPT3H, TSPAN18, FER, CDH4, FCHO2, RSPO2, RAF1, CEP128, SGIP1, SACS, SNRNP200, ACTG1, GNG2, ZNF521, LRRTM3, HELZ, GRID2, DENND1A, EPB41L4A, BARHL1, ZNF33A, ADD2, PHLPP1, HNRNPD, SRRM3, GNB1, RERG, IL1RAPL1, PRKDC, SLC10A7, CDH22, ANKRD44, RNF150, NFIB, KCTD1, MPP3, CTNNA3, SOBP, MPPED2, BLTP1, HDGFL3, DLGAP4, NINL, SOX11, PLCXD3, TENM4, ADAM23, SCAPER, CSRP2, HIVEP2, VPS53, FAT3, RSF1, LRRC7, OGA, DNAH14, TBL1XR1, TRIM33, HLTF, SIPA1L2, IMMP2L, EPHA3, BPTF, SND1, CDK12, FOXP2, PRMT2, ZC2HC1A, MAP3K13, ANKRD17, WDR17, TANC1, RABGAP1, TRPC5, TNRC6C, RPTOR, NEK1, POLK, FSD1L, CASZ1, LARP1, FGF12, RBMX, NEDD4L, IGF1R, PLXNC1, CNTNAP5, KCNB2, PRDM8, PRKACB, FNDC3A, BOC, SNX14, GOLM1, ZNF148, DPF3, CECR2, DOCK3, MBNL2, ANKIB1, TMEM131, JAK1, ZCCHC7, LAMA2, NCOR2, ESRRG, PHACTR1, MAP2, OTX2, PSMG4, BRWD1, ARID2, CNTN2, ANTXR2, MRTFA, PLXNB2, RPS6KA5, PHACTR2, KHDRBS1, FTO, CTNNA2, SECISBP2, CIT, CTTNBP2, TPR, TAFA5, TRAPPC9, SYN3, ATXN1, CPSF6, ACIN1, RALGAPA1, ATXN2, BAZ2B, FGF14, NOL4, BDP1, TLL1, BASP1, SIK3, FAM110B, CLIP1, RERE, PRKAR2B, EXOC5, PLCL2, ATP6V0A1, PTMA, UBE2D3, PLXNA2, CHST9, FZD3, PLPPR1, POU2F1, DIP2A, TTC28, PLEKHA5, MAML2, MYRIP, KCNH5, TULP4, RNF38, STAG2, ANKS1B, REPS2, APC, KCNH8, RYR3, KDM1A, KDM2A, TBL1X, ZNF804A, NTM, PAX6, SRRM2, CADM2, MCU, UNC79, CRACD, RUNDC3B, FARS2, DCLK2, RASA2, ATRNL1, GPBP1, RASSF8, ADGRB3, MGAT5, MSH2, DLGAP2, NRXN3, ZSWIM5, ZNF827, LARGE1, DYNC1I1, RORA, BRD7, RBPJ, REPS1, MEIS2, ST6GALNAC5, PTPRG, CSMD2, RNF130, NAP1L4, AEBP2, PRKN, PCLO, UBE3D, FBXL2, ZBTB20, ST3GAL3, NDST4, CREBBP, PIK3R3, EYS, TNRC18, MARCKSL1, WDFY3, ADGRL2, PPM1L, PRPF40A, GALNT17, ADK, BACH2, SYNE1, FOXO3, KDM6A, MAGI2, DYM, RAPGEF2, PDE4B, TRAPPC12, NCKAP5, ST7, DENND4A, AGAP3, RNF144A, MMP16, MAGED1, FOXP1, ERC2

Column: 12885_2026_16006_MOESM2_ESM.xlsx-Table_S13-gene
Genes (1022): N4BP2L2, PHACTR4, MTCL2, DPYD, ARHGAP21, RPS6, GPM6A, PLCB4, KHDRBS2, CELF4, PLCH1, THSD7A, PI4KA, MARCKS, TNRC6A, DLGAP4, PHIP, DNAAF9, ROR1, MBD5, PAK1, RICTOR, PCSK5, GAPDH, TLE1, NEO1, GAP43, SYN2, PPP2R2B, SYT14, MPRIP, RAB6A, LRP1B, HSP90AA1, KIDINS220, RGS7, TP53BP1, TRIM9, KCND2, FOXN3, KAZN, TCF12, HNRNPH1, RPL12, CECR2, CLIP2, SSBP3, RNF130, AKAP6, LRRN1, EPB41, DYNC1H1, AGBL4, PPP1R14C, SON, GRIK2, POU2F1, MAPK10, SLC4A10, NKTR, SLIT3, EPHA7, PRRC2B, RPS19, EXOC6B, RSF1, CLYBL, ST6GAL2, HDAC9, ZNF532, ACTG1, ST18, DENND2A, LSAMP, HIPK2, PCSK2, FNBP1L, HIVEP3, USP3, ROCK2, SLC22A23, TTLL7, KCND3, DMD, RPS4X, PCMTD1, RTN3, APC, KIF5C, UBR5, CPSF6, STAU2, ESRRG, SCN3A, GALNTL6, CRMP1, NTRK3, PELI2, TMEM108, APLP2, NMNAT2, RPL14, TAFA2, ATRX, JARID2, CDC42BPA, FUT8, MTMR7, ADNP, MAP4K4, KDM4B, ZC2HC1A, HECW2, GSG1L, RPS23, PDE9A, WNK2, DCLK2, RUNX1T1, NLGN4X, SLC8A1, RGS6, UBE3A, SCAPER, ITSN1, DAPK1, CPNE4, RPS15A, EBF3, SLC35F3, MTSS1, UNC13C, MARK3, DACH1, SERINC5, NOVA1, CTNNA2, NRCAM, TBCK, OTUD7A, ZNF91, MAGI1, PTPRM, RPS11, PDE4D, ST6GAL1, TENM1, RPS17, MARCHF6, SMARCA4, MPP3, RPL21, CNTN4, DPYSL2, LARGE1, ROCK1, TTC7B, CLVS2, PDE4B, SLIT2, GRIA2, ENOX1, TMEFF2, RBFOX1, CSMD3, ZNF804B, PPP3CA, RTN1, FILIP1L, MSI2, ASAP2, ARID5B, KCNK1, PAX6, DOCK3, PGAP1, SNTG1, PDS5B, CUX1, DPP6, FGF14, NWD2, SOS1, SUPT3H, MAP4K3, PPM1E, TRIO, WNK1, BTG1, HECTD4, PCLO, PRKCB, PTPRZ1, AFF3, KCNT2, SNCAIP, ELP4, NHSL1, VPS13C, KCNMA1, TNRC18, DTNA, SEMA6D, RPL35A, RASA2, CHN2, CSMD1, PLCL1, EVL, WDFY3, SEMA3A, ARGLU1, BACH1, DLGAP1, RPS3A, KCNQ3, XKR6, PAK3, UBE2E2, PTPRS, RPS20, MAML3, HSP90AB1, MGAT4C, SORCS2, FBXL7, RPS13, RPS15, CHD6, PHACTR3, CAMSAP2, PTPRD, LRRTM3, RAB2A, PCCA, NAV3, PLCL2, ST6GALNAC3, STOX2, GNAO1, LCORL, NREP, EPHA3, RPL24, MAPK8, HERC2, ESR2, SGCD, MACROD2, NFIX, CTNNA3, TNPO1, TRPM3, NYAP2, FRMD5, PKM, EOMES, OSBP2, ST6GALNAC5, SHROOM3, HUWE1, FRMPD4, DIP2C, CDH4, DYNC1I1, DNAH14, GALNT18, FAM110B, TUSC3, SGIP1, GPHN, PDE4DIP, TSC22D1, MMP16, KCNJ3, NKAIN3, USP34, TMSB10, CADM2, ADGRB3, LINGO2, C1orf21, ABLIM1, ALS2, BTBD9, CADPS2, IQCJ-SCHIP1, RUNDC3B, RPL37, LMX1A, XPO1, FGF13, PSD3, ANKIB1, NNAT, RPL30, DPY19L3, KIAA1958, NCAM1, SPTAN1, ZMAT4, CLASP1, ZMYM2, CNTNAP4, NPAS3, EDIL3, COL25A1, CACNA1C, RPL37A, RPL29, VCAN, KIAA1328, ASTN1, RIPOR2, CNTN1, FMN2, RGS12, NRIP1, ANKRD36C, RPL3, RALGPS1, BLTP1, FBN2, KIRREL3, SRGAP2, NRG3, PDE1C, TUBB2A, MYH10, GRM1, ADARB1, DCC, NKAIN2, EXOC4, MEF2A, FRY, SNAP91, PLXNA2, LRP1, EPB41L3, ZBTB18, KANSL1, USP33, CARMIL1, SPHKAP, ZNRF1, NAALADL2, PRKG1, RASAL2, PDXDC1, IL1RAPL1, ITFG1, SV2B, KCNJ6, MYT1L, FAU, DNM1, EPN2, BDP1, HIVEP2, SGK1, SEMA6A, ASIC2, ARHGEF12, PPM1L, STXBP1, LRRC4C, PLXNA4, IGDCC3, PDE5A, PHLPP1, PTPRG, RIMS2, ZIC4, RPL13A, SYNE2, SOX5, CHST9, RPS2, ADGRL3, SPTBN1, CHD9, INPP4B, TMEM132B, RPS14, ADCY2, NTM, PTMA, KMT2C, AGPAT4, ASAP1, DDX17, TMEM178A, GOLGA4, TSHZ2, GNAQ, KLF12, TRA2A, ANK3, PAK5, DENND1A, AFAP1, ARID1B, BMPR2, TENM4, TANC1, DTNB, CHL1, MON2, ARID2, SNAP25, RPS18, MICU1, SLC24A3, ATP2B2, RPL26, ZFHX4, PCBP3, WSB1, ZNF536, KIAA1549L, CACNA2D1, TTC3, SBF2, BRINP1, BAZ2B, CDH12, RPL15, SOX11, FHOD3, CNR1, NAV1, SLC38A1, AKAP9, SH3PXD2A, PBX1, RALYL, KALRN, PPP1R12A, TTC17, TJP1, RPLP1, ADCY1, RAB3C, CLASP2, CCNI, EFNA5, ACTB, DSCAML1, CASK, MAP2, ASXL3, CCSER2, KDM2A, STXBP5, ZNF521, BMPR1A, RPL6, MSRA, MAP6, MLLT3, SYN3, NCAM2, IGSF21, MLLT10, EPHA6, CTNND2, FCHSD2, GABRB3, PTPRN2, PTEN, DST, RPS27A, TBC1D5, JMJD1C, DHRSX, SRRM4, CHRM3, ELMO1, ARHGAP44, PDZD2, RUFY3, EGFR, GRIA4, FARP1, SRRM2, CSTPP1, SLC35F1, SPIDR, PBRM1, ZNF423, SPOCK3, DNM3, SHISA9, DSCAM, EPC1, AKT3, MAST2, PTPRO, CTIF, MACF1, RAPH1, TAFA5, SRPK2, CBLB, PCDH9, MID1, SCARB2, KLF7, DOCK7, NRG1, XPR1, OPCML, OGA, FSTL4, NTRK2, TUBB2B, MTF2, NRXN1, TOP2B, NETO2, GRIN2B, PKP4, ANKRD12, CPE, ADGRV1, USP24, CDK13, MED13L, LRRC7, MICAL3, XKR4, NCOR2, PPFIA2, PCNX1, KDM5B, ACAP2, CACNA1A, GABRA2, BMPR1B, UNC5D, SETBP1, LDLRAD4, RPL9, OXR1, CAMTA1, DMXL2, VPS13B, USP47, TANC2, TBC1D9, SRCIN1, GALNT14, QKI, C2CD5, ZIC2, NSD3, TRPC5, UNC79, RPS8, MGAT5, GREB1L, MYRIP, APP, PTPRJ, UCHL1, DCX, KAT6B, CADM3, TMEM163, RIN2, FGF12, SORBS1, RAB11A, PICALM, RPL23A, COL19A1, MCTP1, KCNB2, ZEB2, MDGA2, CACNA1E, RERE, CACNB4, MYO9A, SESTD1, TMEM178B, ANKRD44, PTPRA, STARD13, GIGYF2, TSPAN5, GPATCH8, GRIK1, MORF4L1, BACH2, DAAM1, MARCKSL1, RORA, PCM1, TULP4, H3-3B, MAP3K13, CEP170, TIAM1, UNC5C, CTBP2, PUM2, CPEB3, EPS8, PCDH7, GULP1, NDFIP1, KIF1A, RFX7, RPS6KA5, CTNNB1, RAPGEF2, SUMF1, RPL18A, ZNF618, SULF1, TOP6BL, TIAM2, RPL19, HNRNPA2B1, ANKRD17, CALD1, HECW1, NFAT5, RPL13, ERBB4, RPL10, CEP112, MARCHF1, SMYD3, MTUS2, ATP8A2, PTK2, PAG1, R3HDM2, AVL9, FTH1, TMEM132D, MAML2, PLXNC1, TUT4, HMGB1, RFX3, RPL10A, TENM2, PRKCE, ZIC1, RBM25, PRICKLE2, CHD7, HERC4, SYT1, CDH9, HERC1, RIC3, CDK14, EHBP1, AFF2, ZNF518A, NELL2, TMEM132C, TNIK, SFPQ, DIP2B, INPP4A, SYNC, KANSL1L, CDKAL1, PRKACB, SH3RF3, PLCB1, FOCAD, RPL18, EPB41L4A, NRXN3, MAP1B, SENP7, DPP10, FRMD4B, CACHD1, RPL28, SH3GL3, RPL7, FNDC3A, RPL41, MPPED2, EP400, FER, PPM1H, SEZ6L, PKIA, ACBD6, NOL4, MYO16, CRACD, DRAXIN, APBA2, EEF1A1, DPYSL3, RPL27A, BMERB1, DCLK1, PRKN, CMIP, USP39, RABGAP1L, ATXN7L1, FBXL17, FSTL5, PAN3, ZMIZ1, CCSER1, FOXP2, RELN, UBR3, OSBPL8, RPS9, TAOK1, NCOA1, CNTN5, TMTC2, DNER, CAMK1D, SENP6, ZNF638, ATP9A, RPS5, NBEA, RPLP0, FARS2, RPS7, ATXN2, VWC2, RPS28, RPS27, PIBF1, CADM1, CLIP1, PRXL2C, CNTNAP2, HMGN1, EYS, ARL15, XRCC5, LPP, EIF4G3, TLL1, PAM, MBOAT2, TEAD1, ZSWIM6, DPYSL5, MAGI2, HOOK3, PNISR, ATRNL1, CELF2, USP15, ATP2B1, RPLP2, TENM3, LHFPL3, RNF111, MBNL2, CCDC88A, TBL1XR1, CDH18, LRCH1, GABRB1, RPL8, DAB1, ANKRD28, SND1, SSBP2, KCNH8, TPST1, RPL34, FYN, CORO2B, SHANK2, RPS16, ZNF385D, TMCC1, SCN8A, KLHL29, KAT6A, EZH2, CCDC175, IGF2BP2, RASGEF1B, SH3GL2, PRKAG2, DYRK1A, LRP8, PPP2R5E, MTMR3, PKN2, DGKI, RPL31, SRGAP3, REV3L, PARD3, NACA, CNKSR2, CBFA2T2, KSR2, PTN, TTC28, CUX2, ARPP21, STMN1, DOCK4, APBA1, ZNF280D, TNRC6C, SGCZ, ERC2, GSE1, SYNE1, PIAS1, ROBO1, DLG2, STXBP5L, GRM8, SAMD3, RPL11, MYL6, LAMA2, DISP3, GTF2I, ASTN2, DNAJC6, RPL32, AKAP13, RYR3, NDST4, YWHAE, PHF14, GPC5, BRWD1, ZNF292, LUC7L3, CLVS1, PHF21A, CELF5, CERS6, ANK2, CDH2, MVB12B, NFASC, FNBP1, SOX4, FTO, ANKRD11, MEIS2, RPS29, PRRC2C, ANKRD36, NCOA2, RPL36, DPF3, CADPS, AIG1, AUTS2, SLC24A2, EML5, RPS3, CEP85L, DACH2, HIP1, ZFPM2, DGKB, WDR70, ZNF804A, GALNT17, CDK17, ZBTB20, PPP1R9A, SRGAP1, EYA2, PLEKHA6, MEGF11, NEDD4L, KIF21A, RIMS1, ANKS1B, LRRN3, RPL35, CSMD2, NRXN2, TCF4, SLC44A5, NOS1AP, NLGN1, EPHB1, ABTB2, GTF2IRD1, FRAS1, MAPT, CNTNAP5, PHACTR1, NEXMIF, ELAVL2, RSPO2, MEIS1, ZSWIM5, NAV2, BBS9, UPP2, CAMK2D, DOCK9, PACS1, RASSF8, AGTPBP1, GRID2, RPL7A, PDE1A, PDE3B, ERC1, ENAH, SHPRH, RPS25, SORBS2, CALM1, SESN3, CRLF3, JAKMIP2, LAMB1, KCNH7, ZNF462, TSPAN9, YEATS2, LRRTM4, SETD2, DOK6, TRAPPC9, QTMAN, EBF1, HDAC4, NEGR1, RPL5, FUT9, RALGAPA1, TRPC3, GRIP1, NSG2, ME3, ZNF609, ROBO2, SCMH1, RPH3A, ZNF254, NFIA, PLXDC2, PHACTR2, APBB2, PITPNC1, PPP6R3, PTPRK, GSK3B, GNB1, BPTF, TNKS, RTN4, CLSTN2, RSPO3, SPOCK1, BICD1, SOBP, GPC6, RNF150, NFIB, CELF1, ZNF704, EHMT1, SFMBT2, ADAM22, ADD2, KMT2A, ELF2, NALF1, ADCY9, AGAP1, STMN2, ZNF385B, CACNA1B, ZNF608, RPS24, RPS12, AHCYL2, TMSB4X, GDAP1, IMMP2L, MYCBP2, STAG1, GRK5, ATXN1, TUBB, ZMYND8, GPM6B, KCNIP4, FRMD4A, STRBP, CDH20, HELZ, NEBL, RBFOX3, ARHGEF7, MDK, AMPH, DLGAP2, OLFM3, SPAG9, TUBA1A, KIF26B, MYO5A
